Paper: PMC9559786
Gene lists read by software from the paper's tables and supplementary files (Rummagene). Names were converted to human gene symbols, whatever the organism studied; row order is not kept.

Column: fimmu-13-913555.nxml--Locus_Name
Caption: an eQTL for at least one gene within the monocyte TADs, as shown in **Table 7**  eQTL SNPs Within Monocyte GROseq PeaksTIMMCD1ATP8B2C5PSMD5PSMD5-AS1TRAF1PHF19C5orf56SLC22A5
Genes (20): JAK1 RNF215 HBP1 IL6 LTBR ZFP36L1 RUNX1 JAZF1 ANKRD55 UBE2L3 WDFY4 IL2RA TYK2 PTPN22 COG6 PTPN2 STAT4 PTH1R RUNX3 IL2RB
